Paper: PMC10533828
Gene lists read by software from the paper's tables and supplementary files (Rummagene). Names were converted to human gene symbols, whatever the organism studied; row order is not kept.

Column: 41467_2023_41729_MOESM4_ESM.xlsx-Fig6c-gen
Caption: Source Data
Genes (8): ATP5PF F2 F3 F5 F7 F8 F9 OCA2
